Paper: PMC13754600 (part 6 of 10)
Gene lists read by software from the paper's tables and supplementary files (Rummagene). Names were converted to human gene symbols, whatever the organism studied; row order is not kept.

Column: 43587_2026_1247_MOESM4_ESM.xlsx-Markers_per_vascbed_all_tissues-Unnamed_161
Genes (1829): KRTCAP2 NDUFB2 ATF3 PRCP UACA FAM133B AHNAK2 CFLAR HSPB1 LPP NANS ARPC1B NAV1 C6orf62 ATP2B4 GLS CPEB4 ENO1 PHLDB2 SNTG2 GIMAP6 RORA STON2 HSPD1 C1orf21 RNASE1 MGST2 SNRPG TMEM147 PHB2 EIF5B PARK7 CDK6 PXDN PRELID3B SMC3 CSNK1A1 COL6A2 SEMA6A PLD1 F11R TMED2 PEBP1 UBE2I VASP NHSL1 PAK2 ARRDC3 REL CROCC AP2S1 INPP1 C21orf91 SLC38A2 RHOC DAPK1 RNASE11 MAPRE2 ATOX1 ASRGL1 P4HB ATP6AP2 RAB11A TM4SF18 MORF4L2 HLA-DQB1 KHDRBS1 C19orf53 TM9SF3 COBLL1 TCF7L2 RELN MEDAG BTBD7 TMBIM1 HECW2 VPS13B GAPDH DHRS7 TOP1 PTGES3 SLC25A52 LRRFIP2 MAST4 CD93 AUTS2 RPN2 TNFRSF10B FUBP1 UBE2N DAP C1QBP MTUS1 RBMX CRYBG3 ANKRD29 PARD6G EIF3G RAB11B RPN1 COX7A1 RNF19B EPHX1 PTPRE RYBP HNRNPD GADD45A SKIL PTMS FLT1 HMGB1 LTBR ARL15 SLC2A3 NDUFB10 ELF1 SNRPE LAPTM4A CNTNAP3B NQO1 DNAJC3 SPRY1 RC3H1 EXOC4 PCNP BAX WASF2 GOLPH3 NDUFA11 TMA7 ANKLE2 MYOF IGFBP4 TRIM47 ARID4B ARHGAP31 HNRNPA0 EFNB1 FNDC3B BIRC3 ASPH PA2G4 SEC61G DUSP5 KLF4 PPP1R14B C11orf58 GNB2 PCDH1 TXNRD1 CTNND1 SAT1 MAT2A COX5B SERINC3 KLF10 PABPC4 VPS28 FOXC1 CD151 EIF6 MAP2K1 EVA1C DENND4A VAMP5 PGK1 CHD7 KIF5B ADAMTS12 ARID5B EPB41L3 GSTO1 TXNDC17 ANAPC11 ITPR1 RNASEK MAFG SRSF5 FAF1 AKAP1 IL6ST STMN1 PLEKHG1 RHOG TMEM109 CBR3 CIRBP PDIA6 DDX5 PRKCH SPHK1 IER3 ROMO1 JUNB NR4A2 CCDC50 OLFM1 PNRC2 EEF1D VGLL4 TIPE1 AKT3 KBTBD2 CLIC2 BST2 DRAP1 MOB4 STAT3 ZNHIT1 PPP4C SNTB2 SERTAD2 CD74 ARF6 FIS1 GJA4 MLEC EWSR1 IVNS1ABP DOCK9 EFCAB14 SERPING1 ACTN4 ARID1B SHOC2 CNKSR3 LYN ARLN CX3CL1 PAIP2 PITPNB PEA15 PDE4B SLC25A37 TAP1 FER ARHGAP29 TOMM7 C8orf33 JAM3 CAMK2D CLEC14A LYVE1 RAD21 EEF2 PSMA7 ACTN1 TGOLN2 EFNA1 POLR1D BTG2 YWHAB PABPC1 PSMD11 CLIP1 TMEM50A ZC3H12A MRFAP1 PODXL ADD3 PLIN2 RNF10 FOXO3 NUFIP2 CNIH4 PTPN11 ITPR2 CCDC3 SNU13 MMRN2 HHEX AFAP1L1 SYNPO APP DNAJB13 GNL3 LUC7L3 HMGA1 PNN PMAIP1 PDLIM5 GBE1 ZFP36 GNA13 CDH5 EIF4A3 SAP18 CHD9 DLX2 HLA-DQA1 TMBIM6 PPP1R12A ITPRIP TACC1 ECE1 HP1BP3 CPXM2 WDR26 HNRNPL FAM107B CACYBP ROCK1 ARHGDIA FOXP1 RGCC IFI27 SRPK2 CD200 CITED2 PCCA NFIL3 CSF2RB MRPL52 GPM6A MACF1 BTF3 TXNL4A NDUFB7 LRRC32 UVRAG FXYD5 PLAC9 FSCN1 PNISR GULP1 CRIP2 TJP1 PELI2 ASS1 BPTF LAPTM4B LGMN MPZL1 HDLBP RALGDS NRN1 ADRM1 PTPRG GOLGB1 JAM2 LSM7 NES MCFD2 EBPL GUK1 MAFF CAPZB PSMB5 CREB3L2 HLA-DRB5 RNASE12 ADIRF TSPAN15 KIF1B SRPK1 PPP1CB IFNGR2 ANXA2 RPGR ANTXR2 SET CMTM8 YWHAG SON RWDD1 GATA2 MYCBP2 TNFRSF1A SEC61B TBC1D5 PSMA1 MYDGF ITSN2 FLOT1 ADAM10 TINAGL1 MAP3K8 MCTP1 OSTF1 IQGAP1 CHD1 MTHFD2 CYP1B1 ANKRD28 ELK3 SF3B1 HIF1A CD40 TALDO1 ANXA11 EIF3F GMDS STK3 DEK SHROOM4 UGCG SMAD3 TCF12 DDX46 LAMC1 EID1 DNAJC8 EPS15 ZFAND5 SLC30A7 CD36 SIK2 SRI ANAPC16 ALDH1A2 CLDND1 ADGRG1 AMD1 NFIB SESTD1 SERPINE1 CDH13 ATP8B1 AHR ERG PTPRM VCL WDR11 TSPAN4 MARCKSL1 CD2AP IGF2R EIF3D MXRA7 PPP1R18 HMGN2 NRIP1 IFRD1 KALRN SARAF PTPN12 AK2 SF1 C12orf57 ARF5 MPP7 SSU72 OS9 IST1 RSRP1 USP12 LGALS3 SNX3 LAP3 PRDX5 RAMP2 PLCB1 NECAP2 BCR ANKRD12 ZNF608 PSMB3 ZC3H15 NFKB1 UFM1 ACBD3 POLR2L PLEKHA1 ETS2 ERP29 BCL10 SCAF11 CHD2 PAFAH1B2 RAMP3 ADIPOR1 HLA-DRA NOP16 CALCRL SPARCL1 DOCK5 TBC1D1 EDNRB SRRM2 CCNL1 CSRNP1 CAV2 RNF149 KRT10 RAB12 PGM5 RALBP1 FOS CYCS ITPKB MRPL14 ZFPM2 VDAC2 SUMO2 CTNNA1 CCSER2 CCL24 NDUFS6 YIPF3 EIF3A SLC1A5 PSMD7 MYO10 NDRG1 RDX POLE4 MPG NFKBIZ EXT1 CCL21 DNAJB6 TMEM258 PRSS23 TNIP1 ST8SIA4 DST TMEM59 SNRPF PSME2 FOSL1 PSMC5 ARHGDIB PCF11 TM4SF1 HMGN1 PDK4 SHC1 PSME1 PRKG1 ETF1 LAPTM5 CSRP2 PPP1R21 ZFP36L2 HSPA1B HM13 MZT2B ARF4 EIF3I UBE2K CNOT6L ZFP36L1 B4GALT1 IGFBP3 EMP3 TAX1BP1 COLEC12 DCAF13 ARPC5 ACTB NUCLEOLIN PFKP ZYX UTRN TRAPPC9 PHLDA1 CYYR1 CHMP4B PAFAH1B1 SEC14L1 FUNDC2 CLTA MSRB3 TNFSF10 STX12 MAPRE1 SERBP1 PDCD4 NUCB1 COX7C HSPA8 PSMB1 CFL1 CALM1 PRDX6 CTSS UBE2D3 IFI6 MMP14 NDUFA1 PCDH11X F2RL3 HSBP1 ANXA7 PRKAR1A RTN4 LITAF AAK1 TNRC6B SLIRP SYNE2 TESC TUFM PKIG SMCHD1 ROCK2 FKBP8 HERPUD1 PLEKHO1 CDK2AP1 LMCD1 RAB10 MARCKS SDF4 KLF2 CPE SRSF4 GJA1 MYLK2 PDGFB PIK3C2A TPM4 NDUFS5 DNAJB9 ZNRF1 PCBP1 HSPA1A BCAM RELB MLF2 ACKR3 SSR4 MBNL2 CBLB GLUL PSIP1 DYNLRB1 STOM JTB ERGIC3 PSMC6 CTSC KLF7 YME1L1 OTUD4 PSMA3 FNBP1L PRPF38B UBE2Z AQP11 STRAP PHF20 COX6B1 U2AF1 CTDNEP1 CCNY CADPS2 AHNAK DNTTIP2 ZBTB38 PEAK1 ANXA5 ARHGAP26 SMARCA2 LAMA4 GBP4 UBE2M MAN1A1 HNRNPU HES1 MYH9 NDUFA12 SGK1 ITGA9 OCIAD1 CSTB NOL7 COPS8 CD46 BANF1 SSR1 HSD17B11 NDUFB11 VAT1 SETD5 SULF1 KDELR1 TSHZ1 GRPEL1 RSL24D1 PDAP1 MYC RAI14 AKIRIN2 CBX3 PHC2 CAMTA1 HSD17B12 PPDPF EIF1 HIP1 TRA2B FSTL1 SNED1 TANC1 CCNI CYTH1 USP13 VIM MTPN BHLHE40 GOLGA4 HSPA5 MYO1D NDUFAB1 INPP4B CFH RAC1 CALU SOS1 PLSCR1 HIPK3 PARP14 TTC28 GABARAP TUBB SLCO2A1 NRBP1 EPAS1 HLA-DRB1 SYNGR2 TSPAN5 ABCE1 MIF YTHDF2 VDAC1 NFE2L2 MTCH1 CISD1 MEOX1 ATP6V0B TPI1 CALD1 BID KCNH6 RBX1 DLG2 JMJD1C GFOD1 SRP9 ADGRL4 RASGRF2 NR5A2 PSAP TUBB4B LMTK3 SRP72 CAMLG PPP1R15B PLCB4 FABP5 IFT25 SIK3 YPEL5 OCIAD2 KLF9 ITGA6 COX6C CSDE1 PDCD10 JAK1 CXCL2 CCT8 FOXO1 ARHGEF3 IER5 HLA-DPB1 CRIM1 IFNGR1 SELE ZFAND3 ESYT2 PICALM TERF2IP CLTC CLDN5 MCAM NFAT5 PLPP1 SEMA3G FLNB KDR BCAR1 PSMD12 DAAM1 NOP10 RIN2 DDX17 FCHSD2 NUMB NUPR1 ATXN1 COPB1 PPP1CC CLINT1 HEBP1 NEURL1B COX4I1 COQ10B MED10 RBBP4 HNRNPAB SWAP70 IMP4 CLU IMMP2L AKAP13 ECT2 ATP11C CCL2 MED13L HBP1 ERH WDR1 B4GALT5 DUSP12 DLGAP2 HNRNPM KDM6B BCL3 HLA-A RAB5A EGR1 CCL22 CD9 DSTN SERTAD1 CAV1 EGFL7 TPD52L1 TXN OPTN SLC22A23 ANKRD10 TFF3 TMEM165 FNIP2 EIF1B TLL1 MYL6 EIF2S2 IGFBP2 A4GALT UBE2H GPBP1 CASP3 RAB14 ARGLU1 ODC1 MAP4 EI24 RNF7 BRD2 IFITM2 ANGPTL2 MANF HIVEP2 RASIP1 SCNN1B FBXL7 PPIB LIMA1 SRSF11 SPIDR PLS3 PRKDC TRIB1 CRTAP PABPN1 SH3BGRL3 MYLIP RHOJ PIK3R3 SLC25A31 RGS16 FLI1 SOCS3 UBE2R2 PLLP CCT4 NRP1 USP34 RNF126 TSPAN13 RAP1B SF3B5 ATRX BBX NEDD9 CDC42EP5 RBM8A FYTTD1 SEPHS2 CFAP36 MAGI1 MRPL18 MYO1E TSPAN7 SOX7 SOX4 STIP1 ZDHHC14 MAPK3 FBXO34 RAB21 SBDS UBALD2 TIMP1 YBX3 NENF NUAK1 TLN1 PTK2 HSP90AB1 DIAPH2 RCN1 NBL1 HBEGF RSRC2 HNRNPK CYB5R3 ARPC2 RALB ADGRF5 ADM5 PAPOLA LRRC1 YWHAQ GYPC ATP2A2 N4BP2L2 CEBPG RAB8B PPP3CA PRPSAP1 OAZ2 LY6E THBD RAPH1 SLC25A3 NXN G3BP2 ABL2 SRM IFITM3 PDGFA SERPINE2 NDUFB6 DDX39A BCAP31 HEXIM1 FAM107A STAG1 HSPG2 WFS1 GDI2 SVIL BCL6B ITM2A MECOM REEP3 HADHA RSL1D1 MAP7D1 TMEM123 NR2F2 PPP1R10 GJD3 MYCT1 BNIP2 NCKAP1 VOPP1 YWHAE ZNF207 SRSF3 EMCN SF3B6 MMRN1 ANKRD11 TGFB1 UGP2 TMED9 RALA RAPGEF5 TRIM28 LYST GABARAPL1 CD79B PDLIM1 MRPL32 APLP2 HRH1 ARPC3 NAA50 MEF2A S100A6 TCEA1 SNRPD1 NPC2 TFPI SDCBP BRAF TFG NXT1 ZNF385D SH3GLB1 TFPI2 COL15A1 TXNIP TCF4 FDPS PRRC2C GRN FCGRT TOMM20 WWTR1 GSTK1 UPP1 MAGOH EGLN1 PRKAG2 PDCD5 THSD4 CD34 IRF2 IER2 CAPZA1 HLA-DMA IL33 RCAN1 SKP1 WAC RBM25 PSMD13 HNRNPF MGST3 SLC25A51 KAT6A CDC26 SYNJ2 WSB1 DUSP6 HINT1 THSD7A TSC22D1 CD109 ZBTB16 TPM3 DCTN3 PRDX1 GRINA GNAI2 CTSB GRK5 SRSF1 SYNCRIP RNF111 PARD3B PTPN14 LPCAT4 BZW2 PELI1 PRMT1 JUND AP1S2 EMP2 DLC1 RND1 PRDX3 PROX1 DUT RALGAPA2 CCT3 NINJ1 MGP YES1 RABGAP1L COX7A2 ARL4A COMMD6 NNMT AKR1C3 PKM ABCB1 CCT7 PCMTD1 RBPMS GADD45B CLIC1 EFNB2 ARCN1 AFF1 DNAJB1 GPX3 ACACB MYO1B DYNLL1 ARL6IP4 ERC1 HEBP2 DACH1 HIF3A ZBTB20 PPP1CA GLUD1 PNRC1 LTBP4 MEF2C SERPINB9 ABI3BP ADAMTS4 DUSP1 ISG15 PFN1 ACADVL ARL5B XBP1 HNRNPA3 SERPINB1 ARID5A ACTR3 ZNF521 DPYSL2 SERINC1 SPEN GTF3A NCOA7 CORO1C EIF3L MYLK3 SSH2 PIEZO2 BTG1 MAP1LC3B2 HES4 TES PLXDC2 DDX3X RAD23A HMOX2 ANP32A TIE1 SMAD1 GADD45GIP1 SLCO4A1 ARHGEF12 TMTC1 GRAPL LIFR SEC61A1 GNAI3 WDR43 VCAM1 ADRB2 TSHZ2 CCT6A YBX1 FADS3 NASP PRKCE TRIO UQCRH SRSF10 IPO5 FOSB EIF3E RABAC1 ANO6 FMNL3 PTMA CDC42SE1 MDFIC SEC62 BCAP29 TYMP SAV1 UQCRQ RANBP9 TUBB1 DYNLT3 IFI16 ZBTB7A PRR13 LUZP1 CREM GSN NFKBIA TANK PSMC3 WBP2 DLL4 NAA20 STX6 MTDH IFNAR1 SEMA3A EIF4G2 PTPRK UBE2E2 SSBP2 SERPINB11 TUBA1A CTTNBP2NL ALKBH7 SYF2 TBL1XR1 DPP7 UQCRC2 LRRC8A S100A13 ZNF22 ATF4 GMFG EFEMP1 MAPKAPK2 CRK VMP1 KMT2A GLRX3 TUBA4A ADAMTS5 AKR1C1 BACE2 CTNNAL1 PAN3 APRT HLA-F SERPINH1 COX5A SOD1 TGFBR3 EPS8 SQSTM1 ZEB1 PPP1R15A PRDM1 LGALS12 UBE2A SNX9 SURF4 AFF4 MGLL TSPO RSU1 HSPH1 PMP22 PDIA3 RBM6 CDC50A IL1R1 MAP3K13 SP100 HDAC2 LMAN1 S1PR1 RBM39 ANXA1 LMO2 HEY1 FAM110D NDUFB9 CCT5 PPA1 MAP1LC3B FAU CYC1 HNRNPA2B1 NEBL GLIS3 KCTD12 S100A4 DIAPH1 MRPS21 AHSA1 RNF145 PPIC PSMB4 NHP2 UQCRB RELL1 MED24 BAG1 EEF1B2 LRP10 TIPARP BMPR2 ENG TRAM1 HEG1 WDR12 PHACTR2 CD55 PTPRB UBE2J1 UXT GNAQ FERMT2 LAMTOR4 PPIA ARPP19 APOD BZW1 AKAP12 FOSL2 TC2N STOX2 PSMD1 SMARCA5 MRPS6 PECAM1 MET NR4A1 ARPC5L ADAMTS1 SEC11A FRMD4B FAM177A1 LYPLA1 TCP11 TNFAIP2 LIMS1 TBX1 PRKD3 CCL23 CMIP CYB5A RAPGEF4 MAML2 ELMO1 PSMB6 OST4 GNS TCF25 PTPN13 NFIC JUN PSMD14 CTSL ELF2 NIPBL ATP13A3 PSMC4 PLVAP HLA-DPA1 PODXL2 CCDC85B SUB1 MAP2K2 ACTR2 CALCOCO2 ARF1 NAA38 PGAM1 FN1 SAR1A GHITM CPNE8 RBPJ SNRPB SNRPD2 ITGA5 SAMD4A RNF181 NDUFA6 RAB7A CDKN1A DDIT4 RAPGEF2 CNBP BAZ2A SERTAD3 TSPAN14 PSMB2 RAB13 ID3 EIF5 DAD1 VAPA ELOVL7 CAP1 RNF11 SPCS1 PTP4A2 FKBP2 MRPL33 DAZAP2 TIMM13 INSR APOLD1 VWF SASH1 UFC1 NPM1 ATXN3 TGFBR2 TMEM14C ABLIM1 NOTCH4 SELP CST3 GNAS CCDC82 ESD COL4A2 LDLRAD3 HLA-B NDUFB4 COL18A1 HSP90AA1 YPEL3 CHMP2A ANKS1A SMYD3 EIF4H NPTN FXR1 FUS PPM1G NACA CXCL12 PFDN2 CNIH1 JAG1 PLK2 ANGPT2 XRCC5 ACTG1 UBE2D1 PNPLA8 NDUFA13 BTG3 EDF1 CSGALNACT1 IRAK2 DAB2 PXN ELL2 PSMB7 UBL5 TRMT112 NDFIP1 PSMD4 LDB2 RASSF1 RNH1 DYNC1I1 CD47 ATP1A1 RELA MGAT1 HDAC7 PSMA5 GSTP1 LHFPL2 SNW1 SOCS2 PITPNC1 ITGAV CA8 HNRNPDL EFHD2 SNCG EIF2S1 SF3B2 DUSP23 RHEB FYN ACKR1 SRP14 PALMD EPB41L2 ILF2 SH3BP5 ITM2B ILF3 VAMP3 RAN CTHRC1 PERP ATP1B3 GIMAP4 GNG11 HAPLN3 BUD31 RASGRP3 ST6GALNAC3 CSNK2A1 PPP1R2 WWOX KLF6 SRSF9 GNB1 BAG3 MSN SRGN CNOT2 RAP1A TNFRSF10D ZNF644 WBP4 SLC3A2 CMTM6 RASGEF1B TGIF1 TMEM204 TSPAN12 ASAP1 MAP4K5 ADAMTS13 RBP7 ZNF706 CD63 PSMB8 PPP2CB TNFAIP8 RBM3 APBB2 MAP2K3 CHCHD2 ADAR ADAM15 SLC25A5 MAF KLHL21 EFNA5 BRK1 BUB3 SLC39A7 FMNL2 SCP2 SSR3 PPP2R1A ABCG1 RILPL2 GIT1 DUSP11 CSF3 S100A11 HDGF GJC2 POMP TAGLN2 CNRIP1 NPDC1 CLEC2B YPEL2 PKP4 KLHL5 SNRPD3 SNRPB2 CALR PKHD1L1 CCDC124 ST13 CAPZA2 IRF1 SLFN5 SH3BGRL PIEZO1 GIMAP7 SMAD2 NUDC ADAMTS9 CD81 MYADM GPX4 FRYL KITLG PNP MRPL36 STC1 NDUFC1 CNN3 IL32 PPP6R3 EIF5A ICAM1 VCP RBBP6 DDX21 DNAJA1 COL4A1 SLC25A25 WNK1 LTAP1 MYL12A SERP1 BIRC6 MYLK HYAL2 MIDN KPNA4 DDX24 XRCC6 CDV3 BMP2 ABCD4 GRB2 IGFBP7 SOX17 TRIP10 MCL1 SNRPA1 SH2B3 SBF2 HLA-C SEMA3D UBC TCP1 HLA-E SYPL1 TKT RHOA HSP90B1 HERC1 DDIT3 MKLN1 SPAG9 RERE DYNC1LI2 CYSTM1 TUBB6 ABCF1 TUBA1C LDHA PRDX4 CHIC2 TIMP2 NDST1 SSBP1 EHD4 MGAT5 WTAP MAF1 EIF1AX TXNL1 COTL1 LTBP1 LSM2 TAF7 CLIC4 PSMD8 TNIP2 TBCA ARHGEF7 RHOU SYNE1 ID2 CANX CAPN2 ID1 PLEKHB2 PSMB9 RBMS3 MOB1A SPTBN1 NAP1L1 SMIM12 SRSF2 MYL12B IRF2BP2 SSR2 G3BP1 DNAJB11 MRPL41 BSG GBP2 KTN1 UBE2D2 SLCO3A1 OSTC S100A10 NR3C1 CDC42EP3 REV3L CEBPD STK38L NUTF2 MAP4K4 RNF19A PFDN5 SPCS3 CDC42BPA ECH1 RASAL2 PLPP3 SPARC ISCU RAB1A EIF5A2 SUSD6 PCBP2 SMDT1 TIMP3 NRP2 ANP32B EBF1 BAZ1A GABARAPL2 TMEM230 ICAM2 RHOB SSB FABP4 MCUR1 ADM ENTPD1 CLEC1A CCNG2 VWA1 TRAK1 SNX6 AUP1 ALDOA HMGN3 HNRNPH1 ILK PGF COX17 CCT2 PIM3 CELF2 STARD7 PCSK5 AHI1 MSX1 QKI PDE4D EIF3J PPFIBP1 DKK3 SERF2 PRELID1 IMPDH2 AQP1 VAV3 NFIA MBNL1 CTNNB1 TUBA1B YWHAZ CMPK1 TNPO1 SOX18 NAMPT LARP1 CD59 COX7B COX7A2L YWHAH ST3GAL1 LRCH1 ITGB1 TNFAIP3 RABGAP1 LDLR TMED5 PRNP FILIP1L ASH1L CNST TMEM219 PDE7B CDC42 SLC4A7 TANC2 PUF60 RAB2A ISG20 CTSH BRD4 SRSF7 PLSCR4 RGS3 TSC22D3 CAPRIN1 IPO7 BCAS3 PLXNA2 BRI3 HNRNPR EIF3K USP36 ESAM EMP1 TXN2 NUCKS1 EIF4E TEAD1 GRAMD1A SH3D19 TACR1 RRBP1 LPAR6 MORF4L1 PCMT1 NOSTRIN DNAJB12 ZNF267 ENPP2 PDXDC1 RAPGEF1 EIF3H HSPA9 ADAMTS14 STK32B IL6 SSH1 GCLM C5orf24 HNRNPC ADIPOR2 RANBP1 BIRC2 LGALS1 LDHB NSUN6 RASSF8 TOR1AIP2 UBE2L3 REEP5 DCTN2 GSPT1 CCDC47 ETS1 KLF3 FEZ2 MDH2 EIF4A1

Column: 43587_2026_1247_MOESM4_ESM.xlsx-Markers_per_vascbed_all_tissues-Unnamed_169
Genes (1361): ACTR2 WWTR1 HSP90AA1 ETF1 FSCN1 SRP72 EFEMP1 UBE2H CNOT6L CFAP36 HYAL2 ZNF521 CBLB PLXNA2 CD55 LYN CAPN2 PRDM1 MLEC OPTN KLF9 TRMT112 PRDX3 RALA PSMD8 RHOC PGAM1 LMAN1 AP1S2 BTF3 PEA15 ARL4A PGF PCMTD1 TM9SF3 BRI3 CALD1 ADRM1 LTBP4 TRIM47 CMIP PIK3C2A PFN1 SSR4 HLA-DQA1 DUSP11 LSM7 OAZ2 KIF5B DDX5 COLEC12 ZBTB20 TUFM ARL15 HBP1 CYB5A EFNB1 RHEB UPP1 JAM3 HIPK3 HIF3A ADAR KLF3 CALM1 PLVAP HSPA5 UBALD2 PDK4 HEG1 WDR12 GSPT1 NDUFB11 PABPC4 BUD31 ANAPC11 AFAP1L1 VOPP1 NECAP2 PDLIM5 SMAD1 TANC1 FOXP1 CALU NINJ1 GSTO1 MAPKAPK2 COX7A2L DIAPH2 MYH9 CTNNAL1 CLIC4 KLF6 SNRPA1 LAPTM5 UBE2J1 ECE1 NPM1 HDGF PHLDA1 SEC11A PRELID1 RAPGEF1 PTMA CDC50A CFLAR BUB3 TNIP2 SELE NFIA DST SPARC LTAP1 AHNAK DYNLT3 YWHAQ SRSF7 TXNIP CD9 IFI27 RAPGEF4 PSMB5 ARHGEF12 AKAP12 EPB41L2 NAMPT CREM NR5A2 GNG12 ELMO1 PARD6G CXCL2 TRAM1 EIF3E MYCBP2 TMEM50A CCDC47 SAT1 FABP4 MYDGF MYLK APRT PLSCR4 C1orf21 TRA2B VAMP3 EIF2S1 GOLGA4 MYOF SYNCRIP ANXA7 SLCO3A1 TFPI CLU GBP2 CD59 MYO10 MGP VWA1 NDRG1 SERPINE1 GJC2 S1PR1 GIMAP6 PDIA6 CD200 ZFPM2 ARPC2 TMEM14C ILK PAPOLA NHP2 EPHX1 F2RL3 NNMT TCEA1 MAML2 CALCRL ARLN ARPC5L SERF2 ARPC3 CLTC CLDND1 BCL6B SPARCL1 COX17 CRIM1 TBX1 RAMP3 PSMC5 PEBP1 PPP1R14B LRCH1 ITPKB VAPA NFIB EMP3 EGLN1 ATP1B3 GIMAP7 CCT7 SF1 BBX SPTBN1 ANXA5 GFOD1 CCDC124 LSM2 LY6E ZNF267 ABCB1 TSHZ2 CLIC2 HLA-F ADAMTS9 TERF2IP PSME1 PCSK5 ACTR3 SYNJ2 TNPO1 SGK1 KLF4 FEZ2 SETD5 SOCS2 TOP1 SRSF5 PAK2 REEP3 RAB21 CIRBP CD47 RNF145 DYNC1LI2 KLHL5 SEC62 PDAP1 KDELR1 CTSH RHOA VWF FBXO34 TIPE1 FADS3 ROCK1 VGLL4 HSD17B12 IMPDH2 HNRNPR LAP3 SMAD2 SLC25A3 YBX1 ANKRD28 ZDHHC14 SNX6 TXNRD1 ITGAV ATXN1 TSPAN14 PDCD4 KDM6B RPN2 HSPG2 RSL24D1 EGR1 SSH1 ID3 BANF1 TMEM109 ANGPT2 RGS3 PTPRK VAT1 ANKRD17 GPX4 CNBP CCNY RERE PAIP2 PNN PTPN14 MAST4 FRMD4B C5orf24 CTSC ISG15 BTG1 HNRNPU ZBTB38 FLI1 GADD45GIP1 RNF11 DIAPH1 RNASE11 MRPL14 SWAP70 SSBP2 CD46 COL18A1 DAZAP2 RNASE1 TCF4 CHIC2 PSMD7 ADIRF ANXA11 RAC1 ITGB1 PPFIBP1 TACC1 ADIPOR2 BNIP2 LMCD1 PNRC1 EIF5 CMTM8 RASAL2 SERPINB1 SLC25A5 GRB2 TCF7L2 FKBP8 PLEKHG1 DYNLRB1 ADAM15 RAB11A MYL6 HIP1 IFRD1 TFF3 MAGOH PPM1G IL33 FXYD5 NACA LIFR ZYX CDC42EP3 LAMC1 TBCA SPRY1 MYCT1 ISG20 ADAMTS1 NDUFB9 RAD23A TGOLN2 TIMP2 TNFRSF10B SERPINH1 CCT8 NSA2 HLA-DPB1 SF3B1 CYB5R3 SUB1 ZFAND3 SNTB2 C19orf53 EIF4H RBMS3 TACR1 RHOB BHLHE40 DDX39A PSMD4 HLA-DMA TXNL1 SYNGR2 S100A4 EFNA5 PHB2 POLE4 CD151 PCDH1 MTDH EIF6 TAF7 ODC1 SVIL F11R USP12 ZFAND5 STK32B CD81 GHITM LIMA1 SNTG2 TUBB1 DLL4 RAB12 MYO1E RASIP1 TNIP1 COPB1 SMARCA2 SAP18 SIK3 PRCP NDUFS6 LYPLA1 HSPA8 PPP1R2 CNN3 NUPR1 ATOX1 WBP2 BSG UQCRH FCGRT ARHGAP29 SURF4 BCAM WASF2 FKBP2 DRAP1 IQGAP1 CDC42EP5 HDAC7 EMCN MGST2 IFNAR1 CHD9 JMJD1C TMEM147 DCTN2 EIF5A OSTF1 IGFBP7 SLC1A5 ETS1 DHRS7 CYC1 MRPL33 CD74 PRKAR1A PRDX4 PSMB4 GADD45B RAB14 IGFBP4 PMP22 CPEB4 NFAT5 PSMD1 SERPING1 MEF2A SLC38A2 GNAQ PTPN11 MAP4 TANK PRSS23 PA2G4 GJA1 SMARCA5 GLIS3 KLF10 EEF1B2 CD2AP CAPZA2 IER2 ECT2 HSPA1A TNFRSF1A ACKR1 JUND TMEM258 DDX46 MGAT5 LRP10 PFKP STRAP NDUFA6 RELL1 CYTH1 MYO1B ENTPD1 CD36 CLIC1 LDB2 LPP MSRB3 IFNGR1 MAGI1 KDR AP2S1 SDF4 RDX RBBP4 EIF3F GSTK1 BRD4 FYTTD1 SSBP1 ERC1 RAPGEF2 XRCC5 EIF3A CRTAP NDUFA12 TALDO1 VDAC1 SLC3A2 PTK2 JUNB DNAJB12 LIMS1 TPM4 CCDC3 SYNE1 RNH1 YWHAH TUBA1A S100A11 PKIG HNRNPK PRDX1 PLEKHA1 EIF1 CYSTM1 GSN NFKBIA DNAJB1 FDPS RBM25 ITM2B TAX1BP1 QKI FMNL3 ILF2 P4HB TYMP POMP OCIAD2 CSRP2 NRBP1 GDI2 FRYL COL4A2 PRRC2C VASP ALDOA ZNF207 AUP1 ATRX ITM2A IGFBP2 MMRN1 TXNL4A RHOG EPAS1 GMDS RBM39 RGS16 CALCOCO2 ABL2 PPP1R10 SBF2 ZNHIT1 TRIM28 BRD2 TMSB10 TES SNRPG ASH1L LGALS3 CDH5 SRP9 DACH1 OS9 AFF4 MEOX1 PDLIM1 SERINC3 RAPGEF5 WNK1 SEC61G SRGN CNOT2 CSRNP1 SULF1 SNX3 SESTD1 HEXIM1 CCT6A MAF GMFG DDX24 GSTP1 CCT3 TMEM165 ATP13A3 SMC3 AAK1 MAP2K3 PTPRG SOX4 GPBP1 VAMP5 PIK3R3 ANP32A ATF3 PTPRE IER3 PSMA1 PDCD10 EMP2 ANO6 ASAP1 EVA1C ASPH SRP14 TCP1 HLA-DRB1 CSDE1 EID1 EIF2S2 STX12 FNDC3B KLF2 NBL1 YWHAB MOB1A EFNB2 PSMB8 PICALM NEBL PEAK1 ZEB1 GRN RALGAPA2 DNAJA1 GPM6A TAP1 CLEC14A SIK2 STK38L MIDN MRFAP1 MRPL41 RSU1 DUSP1 LAPTM4B GUK1 EDF1 APBB2 ASRGL1 HLA-C YBX3 ADIPOR1 ELF2 PPDPF UGP2 NENF SRI SHROOM4 CNST LRRFIP2 NDUFAB1 HSP90AB1 PGK1 HNRNPF CD40 TMED2 DUSP5 TJP1 SLC39A7 EIF3G CCDC82 CPNE8 FOXO3 ICAM2 ANKRD11 AKAP13 NAA20 C6orf62 GOLGB1 CRYBG3 STOM FLT1 PELI1 NFKB1 PAFAH1B1 PREX2 APLP2 RAD21 SEC61B FAM107A BMPR2 SPCS3 PLK2 NUCB1 HMGN3 GPX3 WAC MXRA7 TMEM204 GNB1 JAK1 FCHSD2 NRP1 HLA-DRB5 CST3 KCTD12 CLEC2B BRK1 NOP10 CTNNA1 NCOA7 CEBPG NRN1 CEBPD PCBP2 PUF60 SERINC1 IL1R1 MAF1 HMGN1 CCT5 RPGR MMP14 PLCB1 CAV2 GJA4 CSNK2A1 SLC25A51 MSN SOX7 PDIA3 MEF2C NDUFA1 FOSL2 ARRDC3 SOX17 CXCL12 HMGB1 GABARAPL2 PKP4 CYP1B1 DAD1 PLAC9 FNBP1L PRKDC ATP6V0B DAAM1 TC2N PFDN2 ITGA5 DUT ZBTB7A IFI6 CDC26 CHD2 HEBP1 ARID5A EHD4 NDUFB6 LDHB RHOJ MAPK3 SPCS1 BST2 PPP4C DDX17 ERH SYF2 SKIL TANC2 COX5A MAPRE1 ROMO1 NR4A2 MED13L PPIA CFH ZNF385D BTG2 PDGFA POLR1D ARHGAP31 GNG5 MCL1 OLFM1 TSPAN15 CTTNBP2NL TBC1D1 FUNDC2 ANXA2 CELF2 ILF3 FSTL1 RBM8A OSTC SLC2A3 HLA-DQB1 CCNL1 PRKCH CHMP4B SNRPD3 PFDN5 TUBA4A BTG3 HMGN2 PNRC2 BAG3 NRP2 SSR3 NQO1 ENO1 CTDNEP1 ATP8B1 STOX2 RORA TSPAN13 HSPA1B MARCKS EPS8 LAMTOR4 PPA1 HDLBP ARF1 TSPAN7 PCMT1 ADAMTS4 ERG CAP1 TOMM7 SAV1 ADGRF5 CTHRC1 DUSP6 SOCS3 DLG2 ST6GALNAC3 APOD ARHGEF3 CSNK1A1 PSMA5 HLA-B S100A13 JAM2 SNRPE DOCK9 PLS3 RALB FOXO1 CTSB RAI14 SEMA6A TAGLN2 PGM5 CDKN1A SRSF9 CNIH4 MAFF FMNL2 HLA-E TIMP3 PSAP RRBP1 BCAP31 CRIP2 SERP1 RYBP UBE2K HNRNPAB MIF CDK2AP1 DYNLL1 SARAF UBE2M AFF1 HNRNPL FXR1 C8orf33 PPP1R15A NDUFB4 TSC22D3 FLNB ARHGAP26 HIF1A SEMA3G WDR11 SYPL1 TMTC1 NUTF2 PCBP1 ARPP19 EIF3L CMTM6 MAP4K4 MYADM ACADVL EPS15 NUCLEOLIN SHOC2 BCAP29 SNRPF FIS1 THSD7A ATF4 RCAN1 RBP7 HEBP2 FAM107B PNISR PRPF38B NCKAP1 COMMD6 CNKSR3 RBBP6 ABLIM1 PDE4D MACF1 CD63 SNX9 MPZL1 GNG11 KMT2E STMN1 ADM IL6 UBE2R2 CCT2 MCAM PSMA3 GLUD1 GABARAPL1 PSMB2 TKT ENPP2 TEAD1 PLSCR1 SSU72 ACTG1 C12orf57 ANGPTL2 GRINA RAB2A HSPD1 SHC1 SERPINE2 NDST1 SH3BP5 FERMT2 MAP7D1 GTF3A NXN RND1 TBL1XR1 MORF4L1 MPP7 IRF1 PPP3CA NDFIP1 DUSP23 DENND4A UBE2I LUZP1 PPP1CB IVNS1ABP GABARAP ZNF22 KALRN EBPL TGFB1 MBNL2 ARPC5 HSP90B1 ABCG1 EFNA1 MMRN2 TIE1 MORF4L2 HINT1 BCR PTPRB FAU ARHGDIA ITGA6 RIN2 PPP1CA CHCHD2 CCDC85B NPTN PHACTR2 UTRN ACTN1 TLL1 RGCC HES1 MSX1 SYNPO ITPRIP MBNL1 SPAG9 ELOVL7 PNP RELN EIF3I CAV1 NHSL1 HERPUD1 GLUL MYLIP VIM MKLN1 SNRPB2 DSTN VCP HNRNPA2B1 KLF7 RAB13 PRMT1 WTAP HLA-A SSB SNRPB CAMK2D MAP1LC3B DAP SNCG GOLPH3 DEK NES RNF181 PLXDC2 GNB2 COPS8 RALBP1 COBLL1 CSTB PSME2 RASSF1 EXT1 EMP1 RPN1 CCSER2 GJD3 SLCO4A1 FBL ANP32B TINAGL1 GNAI3 BAX TGFBR2 PSMB9 TIMP1 MDH2 CALR HERC1 RAMP2 TSPO SNRPD2 IFITM2 DPP7 ZFP36L2 PPP2R2A EIF3D SLC22A23 RSL1D1 SYNE2 CYCS XRCC6 PSMA7 COX7B HES4 SH3BGRL3 RABGAP1 ANKRD10 TSPAN5 SERTAD1 GNAS EXOC4 UFC1 GAPDH CDH13 SSR1 IRF2 PERP CD34 RASGRF2 TNFRSF10D GRK5 SEMA3A KPNA4 UVRAG IFI16 KMT2A RASGRP3 POLR2L WDR1 PKM ARPC1B HEY1 YPEL5 PECAM1 NR4A1 ECH1 ITPR2 ZFP36L1 DDX21 GNAI2 SOD1 G3BP2 RNF19A TNFSF10 YPEL3 ESAM MAN1A1 PTP4A2 BIRC6 INSR ADAM10 CCL21 HNRNPA3 PPP1R18 RELB NOTCH4 PIEZO2 SF3B2 N4BP2L2 HSPH1 MGLL REV3L PHC2 ZFP36 ACTN4 ARID5B MRPL52 GBE1 UBC SOS1 CLDN5 LMO2 EEF2 MYL12B TMED9 MAP2K2 PXDN G3BP1 ADGRG1 VCL CCNI LRRC8A AMD1 RBPJ RTN4 TSC22D1 C1QBP PLCB4 KRT10 UACA TMEM230 CANX SH3D19 PROX1 SLC25A31 MTUS1 DOCK5 TLN1 A4GALT EIF3K CORO1C PODXL2 ELK3 SUSD6 MTCH1 NUAK1 MAFG NEURL1B GYPC NPDC1 ENG PLEKHB2 GADD45A MPG TNRC6B SUMO2 LYVE1 CYYR1 TUBA1C SASH1 PSMB3 ERP29 PLPP1 RAN TXNDC17 PSMC3 IFITM3 ID2 TPM3 EI24 CNIH1 NUMB HADHA HBEGF PRDX6 HSPA9 CCDC50 HLA-DRA PTPN12 CISD1 SF3B6 REEP5 CLEC1A APOLD1 CD93 DAB2 NFKBIZ RAB11B MECOM CTNND1 RILPL2 JAG1 EFCAB14 ASS1 MAP3K8 TCF12 SH3GLB1 LAMA4 TUBB NPC2 PDCD5 GRAMD1A DDIT4 JUN TMBIM6 PPIB CSGALNACT1 EBF1 ID1 MLF2 PSMB6 SET STAG1 ST13 CBX3 UQCRC2 VAV3 ARF4 GLRX3 MYC ADD3 NAV1 ELF1 PPP2R1A RCN1 LUC7L3 COTL1 S100A10 UXT TM4SF18 ICAM1 LRRC1 NR2F2 PIM3 VDAC2 FOSB APP NFIC ANKRD12 BACE2 LGALS1 CLTA HSBP1 PTMS NEDD9 GIMAP4 PHF20 PDGFB CDV3 FN1 CX3CL1 TMEM123 ARGLU1 ZNF644 IL6ST AQP1 IGFBP3 RNF7 MYL12A CD109 UGCG NASP CDC42BPA CFL1 PTPRM RNASE12 MGAT1 COL15A1 RABAC1 PPP1R12A TUBB4B TRIO ATP6AP2 ADGRL4 COL4A1 ESD DNAJB11 NFE2L2 ESYT2 PKHD1L1 SQSTM1 YIPF3 CCL2 EGFL7 TUBA1B UBE2E2 ETS2 IGF2R DLC1 PODXL SRSF4 FABP5 SOX18 PALMD FYN LDHA VMP1 IL32 VPS28 THBD TCF25 MOB4 SEC14L1 SF3B5 AUTS2 ROCK2 TNFAIP3 RBM3 FOS SAMD4A EIF4G2 EIF3M MARCKSL1 ATP1A1 BIRC3 SMDT1 MCTP1 CHMP2A HLA-DPA1 ACTB TXN TM4SF1 ITSN2 ARF5 PNPLA8 PITPNC1 TMEM219 BID TOMM20 HNRNPDL FBXL7 ARID1B WSB1 PTPN13
